Paper: PMC8596150
Gene lists read by software from the paper's tables and supplementary files (Rummagene). Names were converted to human gene symbols, whatever the organism studied; row order is not kept.

Column: main.nxml--Target_Key
Caption: × 10−5 had a positive correlation (r = 0.342) with the purity of GBM (**Table 6**)  Correlation analysis of PGV-1 target gene expression with the levels of immune cellsGSTM1AKR1C3PTGS2ADAM10AKR1B1HSD17B10
Genes (6): ALOX5 CISD1 EEF2K F2 NAT1 TTR

Column: main.nxml--Common_name
Genes (11): ALB BACE1 EEF2K EP300 F3 GLO1 HSD11B1 HSD17B2 JAK1 JAK3 SRC

Column: main.nxml--Symbol
Genes (10): ADAM10 AKR1B1 APOE APP C3 F3 HSD17B10 IRS1 PLAT PTGS2

Column: main.nxml--Gene
Genes (6): ADAM10 AKR1B1 AKR1C3 GSTM1 HSD17B10 PTGS2

Column: mmc1.xlsx-Table_S1-Unnamed_2
Caption: Supplementary data 1
Genes (21): AANAT CES1 CHRNA2 CYP1A2 CYP2A6 CYP2E1 GATD3 GSTM1 LOC102724023 MNAT1 MPO MUC6 NAA10 NAA15 NAT1 NAT14 NAT2 PNOC PSCA SULT1A1 XDH

Column: mmc1.xlsx-Table_S1-Unnamed_3
Caption: Supplementary data 1
Genes (21): ATP5PD BCAP31 CALCOCO2 CIAPIN1 CISD1 CISD3 COX4I1 COX6A2 FKBP8 HSD17B10 HSPE1 MNT NDUFA2 SOD1 STX12 TSPO TXN VDAC1 VDAC2 VDAC3 WFS1

Column: mmc1.xlsx-Table_S1-Unnamed_4
Caption: Supplementary data 1
Genes (21): BTRC CALM2 CALM3 EEF2 EEF2K FBXW11 MAPK13 PRKAA1 PRKAA2 PRKAB1 PRKAB2 PRKAG1 PRKAG2 PRKAG3 PRKCA PRKCB PRKCG RAE1 RPS6KA1 RPS6KB1 WDFY3

Column: mmc1.xlsx-Table_S1-Unnamed_5
Caption: Supplementary data 1
Genes (21): ALOX5 ALOX5AP COTL1 CYP2B6 CYP2C19 CYP2C8 CYP2C9 CYP2J2 CYP4A11 CYP4F2 CYP4F3 GPX1 GPX2 GPX3 IL13 IL4 LTA4H LTC4S MAPKAPK2 PTGS1 PTGS2

Column: mmc1.xlsx-Table_S1-Unnamed_6
Caption: Supplementary data 1
Genes (21): MAPK3 MED1 NCOA1 NCOA2 NCOA3 NCOR1 NCOR2 PIAS1 PIK3R1 PIK3R3 RARA RARB RARG RXRA RXRB RXRG SUMO1 SUMO3 THRA THRB UBE2I

Column: mmc1.xlsx-Table_S1-Unnamed_7
Caption: Supplementary data 1
Genes (21): ALB ANXA2 APCS APP C3 ELANE FABP5 FTL GLA GRN GUSB HSPG2 LYZ MPO NPC2 ORM2 RBP1 RBP4 STRA6 TTR VCP

Column: mmc1.xlsx-Table_S1-Unnamed_8
Caption: Supplementary data 1
Genes (21): ADAM10 ADAM17 APP BACE1 BACE2 FBXO2 FURIN GGA1 GGA2 GGA3 IDE LRP1 NAT8 NCSTN PLSCR1 POLI PSEN1 PSEN2 PSENEN RTN3 SORT1

Column: mmc1.xlsx-Table_S1-Unnamed_9
Caption: Supplementary data 1
Genes (21): CRP F10 F11 F2 F3 F5 F7 F8 F9 GPT IL6 PLAT PLG SELP SERPINC1 SERPINE1 TFPI THBD TNF VEGFA VWF

Column: mmc1.xlsx-Table_S1-Unnamed_10
Caption: Supplementary data 1
Genes (21): AKR1C4 AKR1D1 CYP11B1 CYP11B2 CYP1A1 CYP21A2 CYP2A13 CYP2A6 CYP2D6 CYP2E1 CYP3A4 H6PD HSD11B1 HSD3B1 HSD3B2 NR3C1 NR3C2 POMC PPARG RXRA UGT2B4

Column: mmc1.xlsx-Table_S1-Unnamed_11
Caption: Supplementary data 1
Genes (21): AR ARHGAP35 BCAR1 CAV1 CDH1 CRK CTNND1 CTTN EGF ESR1 FN1 FYN HRAS KHDRBS1 PTPN1 PXN SRC STAT3 STAT5A VCL YES1

Column: mmc1.xlsx-Table_S1-Unnamed_12
Caption: Supplementary data 1
Genes (21): CITED2 CREB1 EP300 FOXO3 HDAC1 HIF1A KAT2B KAT6A KMT2A KMT2C KMT2D MEF2A MYB NCOA1 NCOA3 PPARG RELA SIRT1 TCF3 TCF7L2 TP53

Column: mmc1.xlsx-Table_S1-Unnamed_13
Caption: Supplementary data 1
Genes (21): AKR1C3 AKR1D1 CYP11B1 CYP11B2 CYP17A1 CYP19A1 CYP1A1 CYP1B1 CYP3A4 CYP3A5 HSD17B1 HSD17B2 HSD17B3 HSD17B6 HSD17B7 HSD3B1 HSD3B2 SRD5A1 SRD5A2 SRD5A3 SULT1E1

Column: mmc1.xlsx-Table_S1-Unnamed_14
Caption: Supplementary data 1
Genes (21): AHSG ALB APOA1 APOA2 APOB APOE CP EGF FCGRT FGA FGG FN1 HGF IL6 ORM1 SERPINA1 SERPINC1 SERPINE1 SPP1 TF VEGFA

Column: mmc1.xlsx-Table_S1-Unnamed_15
Caption: Supplementary data 1
Genes (21): AKR1B1 AOC2 AOC3 ESD FABP5 GLO1 GRHPR GSR HAGH MAOA MAOB NDUFB10 PARK7 PGA5 PGM1 PGM3 PGP SDS SDSL SOD1 TPI1

Column: mmc1.xlsx-Table_S1-Unnamed_16
Caption: Supplementary data 1
Genes (21): AKT1 BCL10 BIRC3 CHUK FOXO3 IKBKB IKBKG MAP3K14 MAP3K7 NFKB1 NFKB2 NFKBIA NFKBIB PRKCQ RELA SNAP23 TAB2 TNF TNFRSF1A TRAF2 TRAF6

Column: mmc1.xlsx-Table_S1-Unnamed_17
Caption: Supplementary data 1
Genes (21): IL2 IL2RB IL2RG IL4R IL7 JAK3 PTPN11 PTPN2 PTPN6 SHC1 SOCS1 SOCS3 SOCS5 STAM STAM2 STAT1 STAT3 STAT4 STAT5A STAT5B STAT6

Column: mmc1.xlsx-Table_S1-Unnamed_18
Caption: Supplementary data 1
Genes (21): IFNAR1 IFNAR2 IFNGR1 IFNGR2 IFNLR1 IL10RA IL4R IRS1 JAK1 PTPN11 PTPN2 SOCS1 SOCS3 SOCS5 STAT1 STAT2 STAT3 STAT4 STAT5A STAT5B STAT6

Column: mmc1.xlsx-Table_S2-Unnamed_2
Caption: Supplementary data 1
Genes (316): AANAT ADAM10 ADAM17 AHSG AKR1B1 AKR1C3 AKR1C4 AKR1D1 AKT1 ALB ALOX5 ALOX5AP ANXA2 AOC2 AOC3 APCS APOA1 APOA2 APOB APOE APP AR ARHGAP35 ATP5PD BACE1 BACE2 BCAP31 BCAR1 BCL10 BIRC3 BTRC C3 CALCOCO2 CALM2 CALM3 CAV1 CDH1 CES1 CHRNA2 CHUK CIAPIN1 CISD1 CISD3 CITED2 COTL1 COX4I1 COX6A2 CP CREB1 CRK CRP CTNND1 CTTN CYP11B1 CYP11B2 CYP17A1 CYP19A1 CYP1A1 CYP1A2 CYP1B1 CYP21A2 CYP2A13 CYP2A6 CYP2B6 CYP2C19 CYP2C8 CYP2C9 CYP2D6 CYP2E1 CYP2J2 CYP3A4 CYP3A5 CYP4A11 CYP4F2 CYP4F3 EEF2 EEF2K EGF ELANE EP300 ESD ESR1 F10 F11 F2 F3 F5 F7 F8 F9 FABP5 FBXO2 FBXW11 FCGRT FGA FGG FKBP8 FN1 FOXO3 FTL FURIN FYN GATD3 GGA1 GGA2 GGA3 GLA GLO1 GPT GPX1 GPX2 GPX3 GRHPR GRN GSR GSTM1 GUSB H6PD HAGH HDAC1 HGF HIF1A HRAS HSD11B1 HSD17B1 HSD17B10 HSD17B2 HSD17B3 HSD17B6 HSD17B7 HSD3B1 HSD3B2 HSPE1 HSPG2 IDE IFNAR1 IFNAR2 IFNGR1 IFNGR2 IFNLR1 IKBKB IKBKG IL10RA IL13 IL2 IL2RB IL2RG IL4 IL4R IL6 IL7 IRS1 JAK1 JAK3 KAT2B KAT6A KHDRBS1 KMT2A KMT2C KMT2D LOC102724023 LRP1 LTA4H LTC4S LYZ MAOA MAOB MAP3K14 MAP3K7 MAPK13 MAPK3 MAPKAPK2 MED1 MEF2A MNAT1 MNT MPO MUC6 MYB NAA10 NAA15 NAT1 NAT14 NAT2 NAT8 NCOA1 NCOA2 NCOA3 NCOR1 NCOR2 NCSTN NDUFA2 NDUFB10 NFKB1 NFKB2 NFKBIA NFKBIB NPC2 NR3C1 NR3C2 ORM1 ORM2 PARK7 PGA5 PGM1 PGM3 PGP PIAS1 PIK3R1 PIK3R3 PLAT PLG PLSCR1 PNOC POLI POMC PPARG PRKAA1 PRKAA2 PRKAB1 PRKAB2 PRKAG1 PRKAG2 PRKAG3 PRKCA PRKCB PRKCG PRKCQ PSCA PSEN1 PSEN2 PSENEN PTGS1 PTGS2 PTPN1 PTPN11 PTPN2 PTPN6 PXN RAE1 RARA RARB RARG RBP1 RBP4 RELA RPS6KA1 RPS6KB1 RTN3 RXRA RXRB RXRG SDS SDSL SELP SERPINA1 SERPINC1 SERPINE1 SHC1 SIRT1 SNAP23 SOCS1 SOCS3 SOCS5 SOD1 SORT1 SPP1 SRC SRD5A1 SRD5A2 SRD5A3 STAM STAM2 STAT1 STAT2 STAT3 STAT4 STAT5A STAT5B STAT6 STRA6 STX12 SULT1A1 SULT1E1 SUMO1 SUMO3 TAB2 TCF3 TCF7L2 TF TFPI THBD THRA THRB TNF TNFRSF1A TP53 TPI1 TRAF2 TRAF6 TSPO TTR TXN UBE2I UGT2B4 VCL VCP VDAC1 VDAC2 VDAC3 VEGFA VWF WDFY3 WFS1 XDH YES1

Column: mmc1.xlsx-Table_S3-Unnamed_7
Caption: Supplementary data 1
Genes (986): ABCB6 ABCB9 ABCC2 ABCF1 ABI3BP ACOX2 ACSL3 ACTA2 ACTN4 ACVR1 ADAM10 ADAM19 ADAM23 ADARB1 ADCY3 ADGRE5 ADGRG1 ADISSP ADORA2A ADPRS ADSL AHNAK2 AHSA1 AK1 AKAP12 AKR1B1 AKR1C2 AKR1C3 AKR1C4 ALDOC ALKBH2 ALOXE3 AMY2A ANAPC11 ANO3 ANO6 ANXA2R AP1G1 AP1M1 AP2S1 APEH APEX1 APOE APP ARHGDIA ARL6IP4 ARMCX3 ARPC4 ASAP2 ASCC2 ASF1B ASPH ASS1 ATAD3A ATF3 ATF5 ATG14 ATIC ATMIN ATOX1 ATP1A1 ATP1B1 ATP2B4 ATP2C1 ATP5F1D ATP5MC1 ATP8B4 ATRIP AURKAIP1 AURKB AXL B2M BABAM1 BACC1 BBS2 BCL6 BCS1L BDKRB1 BDNF BEST1 BET1 BFSP1 BIRC5 BOLA2 BOP1 BRD9 BRI3BP BTBD6 C19orf53 C3 CA9 CAD CALD1 CALU CBLB CBX4 CCAR2 CCDC25 CCDC34 CCDC50 CCDC92 CCL2 CCL26 CCNA2 CCNB1 CCNB2 CCNF CCPG1 CCT7 CD320 CD58 CD70 CD82 CDC20 CDC25A CDC25B CDCA3 CDCA4 CDCA5 CDCA8 CDH13 CDK4 CDKN3 CDR2 CDT1 CEBPD CEBPZ CENPA CENPE CENPF CENPM CEP78 CFL1 CGB1 CGB5 CGNL1 CHCHD5 CHD8 CHMP4A CHST3 CIRBP CKS1B CLGN CLIC4 CLIP2 CLNS1A CLPTM1L CMSS1 CNEP1R1 CNPPD1 COMMD1 COMMD4 COPB2 COPS3 COPS6 COPS7A COQ2 COQ3 COX16 CPA4 CPE CPEB2 CPQ CRABP2 CRYM CSNK2A2 CSPG4 CSTF2 CTH CTNNA1 CTNNBIP1 CTSK CXADR CYB561D2 CYFIP2 CYSTM1 DAB2 DAZL DBN1 DBNDD2 DCAF13 DCTN3 DCTPP1 DCXR DDIT3 DDT DDX18 DDX27 DDX39A DDX47 DDX50 DDX56 DENND1A DENND2A DEPDC1B DGCR6 DHRS11 DHRS2 DHRS4 DHRS7 DHX30 DHX32 DHX37 DIRAS3 DKC1 DLGAP5 DNAAF3 DNAJB9 DNAJC17 DNAJC9 DNASE2 DNLZ DNMT1 DOCK7 DPCD DPH2 DPYSL2 DPYSL3 DRAM1 DSCC1 DUS3L DYNC2I2 DYNLT3 E2F2 EBNA1BP2 ECHS1 EDNRA EEF1D EHD1 EIF2B1 EIF2B2 EIF2S1 EIF3D EIF3G EIF3I EIF3K EIF4A1 EIF6 ELOF1 ELOVL5 ELP6 EMC9 EMG1 EMP3 ENTR1 EPDR1 EPHB2 EREG ERGIC3 ERH ERI1 ESM1 EVL EXOC3 EXOSC4 EXOSC5 EXOSC9 EZH2 EZR F3 FABP5 FADS1 FAM111A FAM13B FAM216A FANCD2 FANCG FARSA FAU FBL FCRLA FDX2 FEM1A FEN1 FERMT3 FIBP FIS1 FKBP3 FOXM1 FOXR2 FTSJ3 GAB2 GABARAPL1 GALNT9 GAR1 GART GBE1 GBP2 GCGR GDF15 GEMIN4 GEMIN6 GFPT1 GFPT2 GFUS GLCE GLIS3 GLRX GLRX5 GLS GMDS GMPR2 GNL3L GNPNAT1 GON7 GPATCH4 GPHN GPS1 GPS2 GPT2 GRWD1 GSDMD GSTM1 GSTZ1 GTF3C6 H2BC21 H4C3 HARS1 HAUS7 HBA2 HCFC1R1 HCLS1 HDHD5 HFE HIGD2A HIRIP3 HJURP HLA-A HLA-B HLA-DPA1 HLA-F HMBS HMGB2 HMGB3 HMGN2 HNRNPM HSD17B10 HSD17B12 HSPA12A HSPB8 IDH1 IDS IGFBP3 IGFBP5 IGFBP7 IL11 IL1A IL20RB IL21R ILF2 ILF3 ILKAP IMP3 IMP4 IMPDH2 INF2 INHBE INTS1 IPO4 IQCC IRAK1 IRAK2 IRS1 ITFG1 ITGAV ITGAX ITPA JAK1 JAM2 JMJD8 KATNIP KCNIP4 KCNS3 KHDRBS3 KHSRP KIF11 KIF15 KIF20A KIF22 KIF2C KIFC1 KLC1 KLF2 KLHDC3 KLHL3 KLHL5 KLHL7 KLRG1 KMT5B KRCC1 KRT80 L3MBTL2 LAGE3 LAMP2 LARP6 LAT2 LBHD1 LDAF1 LHFPL2 LIG1 LIMA1 LITAF LLPH LMBRD1 LMNB2 LRFN4 LRR1 LRRC17 LRRN3 LRWD1 LSM12 LSM2 LSM4 LY96 LYAR MAD2L2 MAFF MAGEA1 MAGEB2 MAK16 MAN1A1 MAP1A MAP1LC3B MAPK10 MAPKAPK3 MARCKSL1 MAT2A MCM10 MCM2 MCM3 MCM5 MCM7 MCRS1 MDP1 MED6 METTL1 METTL17 METTL3 MFAP4 MICOS13 MIEF1 MIF MILR1 MIS18BP1 MLLT11 MMD MND1 MPDU1 MPP1 MRPL1 MRPL11 MRPL12 MRPL17 MRPL20 MRPL21 MRPL23 MRPL37 MRPL38 MRPL43 MRPL51 MRPL52 MRPL53 MRPL54 MRPS11 MRPS12 MRPS16 MRPS18B MRPS2 MRPS21 MRPS26 MRPS6 MRPS9 MRTFB MRTO4 MSL3 MSMO1 MST1 MSX1 MTA1 MTFP1 MTSS1 MVB12A MYEOV MYO19 MYO1D N4BP2L2 NAA10 NAA20 NABP2 NASP NAT10 NCAPD2 NCAPG NCAPH2 NCKAP1 NCLN NDC80 NDUFA13 NDUFA2 NDUFA9 NDUFB11 NDUFB2 NDUFB7 NDUFB9 NDUFS7 NDUFV1 NEDD8 NEK2 NELFB NFE2L1 NFIL3 NGDN NHP2 NINJ1 NIP7 NME1 NME4 NMNAT2 NMRK1 NMU NOC3L NOL12 NOL6 NOMO1 NOP14 NOP16 NOP56 NOP58 NOSIP NPAS2 NPIPA1 NPM3 NRDE2 NREP NRG1 NT5C NTMT1 NTPCR NTS NTSR1 NUCB2 NUCKS1 NUCLEOLIN NUDC NUDT1 NUDT14 NUDT7 NUF2 NUP214 NUP85 NUPR1 NUSAP1 ODC1 OGFOD3 OIP5 OLFML2A OPTN OSBPL10 OSCAR OSGEP OXA1L PA2G4 PABPN1 PAFAH1B3 PAK1IP1 PAPSS2 PAQR3 PAQR5 PARL PARP1 PARP2 PARPBP PAXX PBDC1 PBK PCBP2 PCDH7 PCMTD1 PDCD6IP PDCL3 PDE1A PDGFRA PDGFRB PDSS1 PDXDC1 PELP1 PES1 PEX16 PHB1 PHB2 PHF11 PHF19 PHKB PIGQ PIH1D1 PIMREG PINK1 PIP4P2 PIR PKD2 PLAAT1 PLAT PLPP1 PMEPA1 PMPCA PMVK PNLIPRP3 PNN PNP PNPO POC1A POLA2 POLD1 POLD2 POLDIP3 POLE2 POLE3 POLE4 POLR1E POLR1H POLR2D POLR2G POLR2H POLR2I POLR3A POLR3C POPDC3 PPAN PPIH PPM1F PPM1G PPP1R14B PPP1R3C PPP1R3F PPP1R7 PPP2R3C PRADC1 PRELID1 PRICKLE4 PRIM1 PRKAG2 PRKAR1A PRKAR1B PRKCSH PRMT5 PRMT6 PRNP PRPF19 PRPF38A PRPF4 PRSS3 PRTFDC1 PSMB3 PSMB5 PSMC1 PSMC3 PSMC5 PSMD4 PSME1 PSME2 PSME3 PSMG3 PTGES3L-AARSD1 PTGS2 PTMA PTPN12 PTTG1 PUF60 PURB PUS1 PVR PYGL R3HCC1 R3HDM4 RAB11FIP5 RAB8A RACGAP1 RAD54L RANBP1 RANGAP1 RAP1GAP2 RAPH1 RARA RARB RARS1 RBBP4 RBBP6 RBL2 RBM14 RBM25 RCAN1 RCC1 RCC2 RFTN2 RHBDF1 RHNO1 RHOB RHOQ RIPOR1 RIPOR3 RNASEH2A RND3 RNF213 RNF31 RNFT2 ROMO1 RPA2 RPF2 RPIA RPL10A RPL11 RPL12 RPL13A RPL18 RPL18A RPL27 RPL27A RPL32 RPL34 RPL36 RPL36AL RPL4 RPL5 RPL6 RPL8 RPLP1 RPP40 RPS10 RPS14 RPS15 RPS18 RPS19BP1 RPS21 RPS26 RPS27 RPS27A RPS29 RPS3 RPS3A RPS4X RPS5 RPS6 RPS6KA4 RPS9 RPSA RRAD RRAS2 RRP1 RRP12 RRP7A RRP8 RRS1 RSL1D1 RTN1 RUVBL1 RUVBL2 S100A13 S100A2 SAAL1 SAC3D1 SAE1 SAMM50 SAPCD2 SARS2 SASH1 SC5D SCD SCPEP1 SCRIB SDC4 SDCBP SEC24D SEL1L3 SERBP1 SERPINA3 SERPINB7 SERTAD1 SF3A2 SF3A3 SF3B5 SFXN4 SGCE SGSM2 SH2B3 SH3BGR SH3BGRL SH3KBP1 SHROOM2 SIVA1 SKA2 SKAP2 SKIC3 SKP2 SLC12A5 SLC25A15 SLC25A19 SLC2A1 SLC2A6 SLC2A8 SLC31A2 SLC33A1 SLC39A14 SLC39A8 SLC43A3 SLC44A1 SLC5A6 SLC9D1 SLF2 SLIRP SMARCA1 SMARCC1 SMOC1 SNAI2 SNAP25 SNAPC4 SNRPA SNRPA1 SNRPB SNRPC SNRPD2 SNRPF SNU13 SNX7 SOCS5 SOD2 SPC24 SPC25 SPDL1 SPIN4 SPOUT1 SQSTM1 SRGN SRM SRPX2 SRSF6 SSBP4 SSR2 SSRP1 SSX1 STC2 STMN1 STOML2 STYX SUPT16H SURF1 SURF2 SURF6 SUV39H1 SYNC SYNDIG1 SYNJ2BP TACC3 TACO1 TAP1 TAX1BP3 TBC1D9 TBX15 TCEA1 TCFL5 TCIM TDP1 TDRD7 TEAD4 TFAM TFB2M TGM2 THOC5 THOP1 TIMCC TIMELESS TIMM10 TIMM8A TIMM8B TIMM9 TIMP4 TK1 TLE1 TLN2 TMA7 TMED7 TMEM106C TMEM119 TMEM132A TMEM138 TMEM140 TMEM171 TMEM181 TMEM223 TMEM244 TMEM47 TMEM98 TMOD1 TMTC1 TMX1 TNFRSF14 TNFRSF21 TNS3 TOMM22 TOMM6 TOP1MT TOP2A TOP3A TOX2 TP53INP2 TPM3 TPX2 TRAPPC6B TRIB3 TRIM28 TRIM5 TRIM9 TRIML2 TRIP13 TRMT5 TRMT61A TROAP TRPC1 TSC22D1 TSPAN13 TSSC4 TTLL12 TUBA1C TUBA3D TUBB4B TUBGCP2 TVP23B TWSG1 TXNDC17 U2AF1 UBA52 UBAC1 UBE2C UBE2G2 UBE2H UBIAD1 UBL7 UBQLN4 UCHL1 UNC5B UQCC2 UQCC3 UQCRH UQCRHL UQCRQ URM1 USO1 USP13 UTP11 UTP14A VAMP1 VASN VAT1L VAV3 VCAN VPS37B VPS37D VPS51 VPS9D1 VRK1 WBP2 WDR18 WDR19 WDR4 WDR46 WDR5 WDR54 WDR55 WDR70 WIPI1 WTAP XBP1 XRCC6 YBEY YJU2 YPEL5 ZBTB4 ZDHHC1 ZNF35 ZNF425 ZNF428 ZNF511 ZNF581 ZNF593 ZNF787 ZNF839 ZNHIT1

Column: mmc1.xlsx-Table_S4-Unnamed_2
Caption: Supplementary data 1
Genes (21): ADAM10 AKR1B1 AKR1C3 AKR1C4 APOE APP C3 F3 FABP5 GSTM1 HSD17B10 IRS1 JAK1 NAA10 NDUFA2 PLAT PRKAG2 PTGS2 RARA RARB SOCS5
